Paper: PMC6141810
Source: Rummagene, which extracts columns of genes from supplementary tables. Genes are given as human symbols even where the study used another organism, and not in the table's order.

Column: main.nxml--Formula_F_number; main.nxml--Formula
Caption: All metformin HCl reservoirs were homogenous and robust (**Table 3**)  Characteristics of lyophilised metformin HCl reservoirsA.F1F2F3F4F5F6B.F7F8F9F10F11F12F13
Genes (10): F7, F9, F12, ATP5PF, F5, F3, F11, F2, F10, F8
